Paper: PMC9953324
Gene lists read by software from the paper's tables and supplementary files (Rummagene). Names were converted to human gene symbols, whatever the organism studied; row order is not kept.

Column: biomedicines-11-00524.nxml--Gene
Caption: proteins of myofilament contractile components of the cardiac sarcomere or Z-disc and calcium-controlling proteins (**Table 1**)  Summary of the main causative genetic mutations involved in the pathogenesis of HCM, DCM, and ACMMYBPCMYH7TNNI3, TNNT2LMNAPLNFLNCDESACTCSGCDDSPPKP2DSC2DSG2TMEM43TGF-β3SCN5A
Genes (14): SCN5A, LMNA, TMEM43, DSC2, SGCD, MYH7, FLNC, ACTC1, DSG2, PKP2, PLN, DES, DSP, MYBPC2
